Paper: PMC3502572
Gene lists read by software from the paper's tables and supplementary files (Rummagene). Names were converted to human gene symbols, whatever the organism studied; row order is not kept.

Column: 1471-2148-12-152-S1.xlsx-Gos_et_al_Table_S1_csv-Sample_Name
Caption: and those of C. rubella were collected from several countries in Europe (Additional file **1**)  Additional file 1Table S1. Locations of the individuals from which the R-gene sequences were sampled  Click here for file
Genes (9): PRB3, C6orf47, GPANK1, CD1D, BAG6, CD1A, CLIC1, MSH5, CD1C
